Source: Rummagene, which extracts columns of genes from supplementary tables. Genes are given as human symbols even where the study used another organism, and not in the table's order.

Genes (1544): STEAP1, PIK3C2A, TXNRD1, TSC22D2, ZMIZ2, QPCTL, CDKL3, BIN1, SEC24C, LSM14B, VBP1, TMEM179B, DNAJC28, HMGN4, RHOXF1, CD99, LGMN, TNFSF13, RTN3, MAN1B1, FNDC3A, SLC12A8, SLC22A23, ABHD2, ERG28, AMT, KLHL24, PIGU, PHLDB1, RBPJ, SLC36A4, ASGR2, ISCA1, GBA2, PDAP1, SIRPA, FAM3A, ZNF518B, CLDN4, MSR1, DONSON, TOM1, KRT8, MMP14, GNG10, SHQ1, UVRAG, HECA, CCDC71, KIF5A, SF3B3, STK38L, CCDC170, HUWE1, GNAI2, HECW2, ZNF844, ZNF710, SNX9, GTF2I, TOR3A, C16orf46, ANKRD10, CCP110, ZNF2, STX16, TM7SF2, GART, SPG11, ECT2, LCLAT1, POLR2E, ZNF229, PICALM, TRPM3, PIK3R2, RORA, PPP1R2, KAT7, TANGO2, EPAS1, RRBP1, PSMD13, EIF2AK3, SCRN2, PLP2, RSL1D1, PTCD2, SMS, DHX9, FLNA, MAFG, H2BC21, RND2, STOML2, KDM5C, EPM2AIP1, MTMR14, NT5C3B, TCAF1, PYCR2, DCUN1D2, MTHFR, LAMB4, CRIPT, GLCCI1, TRABD, IFNLR1, FAM32A, MAP3K10, TAF5L, TREX2, COG3, ANAPC15, BAG5, DCP1A, SLC31A1, TUBB4A, AFG2B, PPP1R8, TSR1, SIVA1, SELENBP1, PLEK, FOXO1, SOX6, SEC14L1, CDC42SE1, CROT, ACOT2, SLC35C1, NUFIP2, CLN3, EPOR, RAB7A, SRSF4, TRIM13, TTC7B, MDGA1, RIC8B, BIRC6, DCAF10, PDXK, WDR82, TMED2, SNRNP70, TOMM40, EXD2, SLC9D1, NUDT3, KPNA3, PDE4A, BHMT2, ZDHHC13, CD2BP2, LRRFIP1, PCBD2, LYPLA2, OVGP1, CLCN3, SEZ6, EXOSC6, ANGEL2, TMEM88, TXLNA, ZNF680, MIB1, RNF115, NYNRIN, HADHA, TGFB3, NAP1L4, SNU13, ZNF646, TMEM144, SUCLA2, IMP3, CCDC97, GCG, TUBGCP5, HDGFL2, PTPN3, FAM229B, POLR2D, YAE1, CLCN6, RXRG, EOGT, ACTR2, CDC42BPA, SLC6A20, RYK, CCDC88A, PEX3, HNRNPAB, BMPR1A, SV2A, HFE, ZFHX2, CRBN, GOLGA7, TMEM86B, TANK, FLOT1, TSPAN7, AKTIP, MYH9, UNC13D, ABCG1, ZNFX1, AGO3, HAUS6, TMEM18, SMIM7, CRK, QKI, HNRNPA1, BID, FKBP1A, RPS4Y2, MPV17, SMNDC1, LEAP2, RIC8A, DLST, PLPBP, SPEN, SPAG9, SLU7, RMDN1, EIF4H, HSPB8, LYRM7, SERPIND1, LOX, EIF5A, LIN9, PPP5C, PPP4C, FGFR1, SFXN3, FAM133B, NDUFA10, USF1, DHX57, FNBP1, SET, PGM3, LSG1, ATP6V1E1, OCRL, IL27RA, TRIP11, PRDM16, CAPZA1, COX7A2L, CA5B, RSPH3, NFKB1, PRP4K, MYO1E, SRP9, PHF5A, SIX4, CCND3, SORBS2, PSME3IP1, CDKN1B, SLC25A25, ARMC8, PIGG, SRSF2, TRA2A, SOAT1, PRMT5, TOMM70, FGFR2, LDB1, COX20, IDI1, IFT54, NUTF2, LYST, RAMP2, RBMX, ZNF276, CDK13, VSIG10L, NUP160, SAMD4B, TAB2, SEMA7A, TMEM184C, SLC30A9, TSGA10, KCTD2, HLA-E, USP37, MXD1, TMEM263, GAPDH, DNAH5, MSRB1, SLC16A12, PTPDC1, PDE7A, CHD8, ALKBH6, PDE5A, ANKRD23, DAP, SERPINA3, USP31, CTNNA1, ECHDC3, MAPK3, MSTO1, RNF145, MDH1B, NGRN, CYB5D2, CPSF2, SCIN, HYCC2, IGF2, CDC37, LGALS1, BICD1, DYM, ROPN1, BCR, MTFR1, ABTB1, IVD, PSMF1, DENND1B, TAF9B, TRAP1, SMIM12, SAP30, BCL2A1, HNRNPK, ARHGEF10, SRI, MAN1C1, E4F1, NOL10, CDC16, PRTG, SELL, PPAN, POU2F2, NCOR1, CEP41, ZNF491, TRIP12, GALNT11, FNTB, ZNF382, ZNF582, GLYR1, BIN3, VENTX, MAML1, FZD6, CELSR1, COMMD7, PRMT2, ELP3, MRAP2, VWA3B, SRP72, PRKAG1, GGA3, BMI1, DYRK2, PEX11G, MTG1, TOMM34, PSG11, EIF4B, WWOX, TRAPPC2, POLD2, BCAP29, DDX24, ATP6V1C1, VPS45, PES1, RAP1A, ZNF775, WTAP, NFYA, SNIP1, MTCP1, CYP4V2, TENT5C, ARIH2, CLDN2, MSMO1, HSPA6, BTBD7, SUFU, FIBP, XPOT, PPARD, TESK2, MVK, CAPN7, ZFYVE16, PIP5K1A, NSFL1C, MKNK2, EWSR1, CTAGE15, GNB1L, TCP1, VPS13A, VPS8, HLA-DMB, CD46, PITRM1, ZNF146, ERCC4, COQ10B, RBMS2, ST6GALNAC2, PTPN1, BUD23, RBBP4, PCDHB9, PSAP, PPT1, ARAF, FGA, NEDD1, CCNT2, FBXL20, PGD, PDHB, CSRNP3, ZNF669, NOTCH2, PLEKHH2, PLK4, CDK17, MINDY4, SLC39A3, NOD2, TSC22D1, IST1, TLE3, TXNDC11, ISY1, TUBG2, AKT1, UCHL5, CDC20B, NRG1, CHORDC1, PLEKHH3, YBX1, CTSO, ACAD10, TMBIM1, PFKL, UHRF2, FIP1L1, CLPTM1, ADISSP, CES5A, RGP1, EIF2B3, RNPS1, MMD, TNNC1, TOR1AIP1, BCAT2, CCNA2, UBTF, NDRG2, MORC2, CEBPB, HINFP, COL4A5, RNASE2, RALB, TFDP1, POLR3H, ZMYND11, ITIH5, IFRD1, DYNC2LI1, PPP1CA, ZNF808, C17orf75, BBX, THAP2, TRNAU1AP, ZNF480, LAT2, GGCX, SLAIN2, PPIA, SHARPIN, CMTM3, HLA-A, IGF2BP2, CYLD, TMEM39A, NUBP1, MAGOHB, POFUT2, KCNK10, RASSF5, EML2, HNRNPA1L2, SLC25A37, USF3, PSMD1, BACE2, DDX56, PSEN2, B3GNT5, NECAP1, KLRK1, DCAKD, RCC1L, COL6A1, APEX1, LNPK, PPP1R16B, XKR6, SPTBN1, PRDX3, DSG2, LSMEM1, ABHD11, NQO1, PRKAB2, G0S2, PRPF31, DPP6, KANSL2, PDE6B, PHC2, QNG1, TTPAL, ZNF510, PSEN1, CLIP1, ENOSF1, SMARCD1, TBCC, ANXA2, RANBP9, ACOX1, ANKRD28, COQ4, MALT1, FAM110B, WDR17, CUZD1, INTS11, SUV39H2, PLXNB2, GKAP1, THOC2, DVL1, BCL2L13, FAM149A, ELL2, RPN2, MAN2B2, ZNF813, UGP2, ARFGAP2, RBM23, ROGDI, PTGES2, CNP, TBCD, SLTM, ZNF550, FAM168A, FIG4, PHF23, RAB30, PGRMC1, ADAR, HDAC8, SURF6, PPA2, ITGB1, TRAPPC11, HNRNPD, ARHGAP9, GSTCD, PPCS, NEK11, LCP1, PKD1L2, PHTF1, SRGAP2, SPDYE8, C9orf40, USP15, ACTC1, PLEKHA3, CSTF3, ASAH1, PNPLA8, F8, AARS1, LIG4, ACAA1, HNRNPH1, MZF1, UBXN4, GRAMD1C, H2BC14, MFSD8, NOP53, SMARCA2, LPP, USP33, ATP5F1C, VMA21, SNX19, HIC2, PDE3A, RPL5, COL5A3, ELAVL1, MLXIP, PPP1R18, C1QB, TRMO, CLN6, PTP4A2, PIGA, ZC3HAV1, ALAS1, TTC4, SLC25A24, NIPSNAP1, PRRT2, DZANK1, AS3MT, NCK2, LAMA3, SRP68, DDX19B, SLC68A1, ERN1, KHNYN, GET1, TCP10L, GNL3L, TMEM135, YWHAZ, MOAP1, RWDD4, PHKG1, ALDH7A1, RBPMS2, ST13, SELENOO, KBTBD4, QTRT1, EPB41L4B, ALDH5A1, ZNF189, PIK3R1, PYROXD1, CLEC2D, VN1R1, NKX3-1, ADH5, EFNA4, DDX3Y, PLEKHB2, C2orf68, TRIM27, KARS1, COBLL1, EVC, METTL2A, ZNF692, PGAM5, LCOR, POLD1, TPM1, CCDC60, TUBA1A, SEPTIN5, TFDP3, VPS33A, SLC35A5, POU2AF1, DDA1, ZNF500, EHHADH, KLC1, MRM2, GPAT4, NECAP2, DCPH1, UBXN2B, SNX10, WDR26, PEX5, EIF4E, ZNF567, KDR, CKB, DHTKD1, DHX32, TRAF6, CC2D1A, TRMT44, NF2, KLHL22, COMMD4, PLEKHB1, DTD2, BTN2A1, AIMP2, CTDSP2, CAP1, GTF2H4, TTC12, ZNF12, RTF2, TMEM95, SOD2, UBAC2, ABCB9, SPTA1, RASA1, CSRP1, FUS, CUX1, FAM120B, VIRMA, HNRNPA3, NEDD9, KDM1A, STAM2, TAGLN2, ZNF544, UNG, POLH, MTM1, TH, PRKN, MUS81, GINS4, MAP3K5, BET1, TXN2, MAGED2, ZNF264, ZBTB46, CCDC149, ATPAF1, GULP1, RAB5C, KLHL7, YKT6, BTBD1, EFHB, MAP4K3, ATG3, PDCD6IP, EIF1AY, TMEM51, BCL7A, GOLM1, EIF3F, TBC1D32, TOP6BL, TMEM109, ELOF1, IL17RB, FASTKD2, ARL6IP1, BPNT1, HOXB3, PRDM10, HSF4, UPRT, TRAPPC2L, ACTR3, EIF3L, TMEM192, CEP350, KIAA0513, NIPSNAP3B, CYP27A1, CMAS, APEH, CEACAM19, ZNF226, SLC9A1, BANP, FBXW8, ZNF552, APH1A, PHF14, LIMD1, SERPINI2, ENTREP1, DNAJC11, SUSD6, AP1B1, TNRC6A, TMSB4Y, LARP6, RAB4B, TPMT, ZMAT2, GIPC1, DDX42, RGPD2, HSPD1, AQR, PPM1K, CCDC43, PLIN5, EXOG, MAGI1, PIDD1, UFM1, HIPK3, IGSF9B, SEPHS1, VMA22, CDK10, KIDINS220, DDR1, ZDHHC8, HOMER2, DPH6, FRMD6, CREB3, FOXRED1, KCTD18, ACAD9, ADAMTS12, MAP3K1, GNB5, NKRF, ZNF320, CTNND1, GTPBP6, UPF1, PYCR1, UBE2T, ACER3, OTUB1, TPM3, ZNF765, TEC, ATP5MG, JOSD1, MBD1, GSKIP, ZCCHC4, RAP1B, CHRNB1, IFT52, PRPS1L1, RNF13, MAP3K7CL, FAM120C, TUBD1, PIGT, ALS2, ARF1, H3-3B, RPS6KB1, ROCK1, SDHAF4, ZBTB1, SLC4A2, USHBP1, ZNF75A, PEX16, TMEM230, BAZ1A, ABHD14B, ZNF221, CEP68, SFXN2, AMMECR1L, ABCC4, EDRF1, TRAM1L1, TLE6, RNF167, PDS5A, TSNAX, PEX10, AHI1, RAB8A, ATP1A4, CDK19, SGTA, APOL2, CDC14B, MTCH1, SLC16A4, HMGN1, SLC25A12, PATZ1, MAEA, CARF, SYNE2, VDR, ADGRF5, SARAF, KLHL5, TAF15, USP30, RHOA, GSTM3, RAB24, IMPA1, DGAT2, PARP14, UBOX5, DNPEP, SORBS3, PBLD, DKK3, GOLM2, ABRAXAS1, MS4A14, MTF1, COX19, TMEM47, GPNMB, ATP1A3, SLCO1A2, CRYZL1, DBF4, CLUH, FEN1, HNRNPDL, PPME1, PIGS, PSIP1, STAT1, TMEM14B, EMX2, CTXN1, LEFTY2, TICAM1, PPOX, AGTRAP, MINDY1, ZNF75D, CHST10, CADM4, KPNA4, IFT80, RSU1, UBE2E1, PRUNE1, SEC14L2, DHX33, LRPAP1, GOT2, TTC13, TAOK1, FBXO11, CAMKK2, ALOX5, YOD1, GLUD2, SCYL2, SCP2, HSP90AB1, BMP7, MAST2, HDLBP, ZNF569, CAPRIN2, CCNC, ARFRP1, MRPS7, BCL7B, CBFB, CMKLR2, ENPP4, PRKAR1A, GCOM1, SS18, SPP1, VPS52, CEND1, HLA-DMA, PGP, PROSER1, LIN7A, ACTB, NFIL3, NDC1, ZC3H11A, ZNF24, NOB1, IL17RA, BEX4, ZNF579, KATNA1, SLC20A1, PHF7, KLHDC8B, CNOT4, DCTD, GCH1, CHM, CES2, RPL15, SLC25A43, ZFC3H1, ST3GAL2, TUBA4A, MRTO4, PPP1R3F, RAD17, TBCB, TTC19, EAF1, ZNF585A, NDUFV3, IDH2, PCCB, MORF4L2, ZNF100, JAK1, SUMO1, PSMC3, ZNF136, HMBOX1, FCGBP, TCF4, FCGR2A, BLOC1S6, DDX50, CDRT4, SLC31A2, RPS6KA5, DTNA, PTGES3, RPS4Y1, MYL9, IGIP, CLCC1, ADCK5, GJA1, SLC26A6, CDIPT, KCNAB1, ACTR8, SLAMF8, MOCS1, IMMT, PXK, CCDC24, RPS6KA3, MLST8, CDC23, MAT2B, SIGLEC1, DOCK4, PSMD5, UBQLN1, STXBP5, TRIM23, DOCK8, NOP14, RAPGEF4, GABARAPL1, VPS13B, AP5M1, ADSL, ABCD3, MTUS2, UBP1, DENND1C, EMC4, SPAG7, NT5C2, S100PBP, UBE3C, CNBP, STEEP1, MORC3, IER5, PNMA8A, GLMN, TOMM22, IWS1, PICK1, GPATCH8, KIAA0040, ACAT1, ATP9B, PRPF38B, AKIRIN1, NSDHL, DBNL, NDE1, SCAF8, PRKCA, MIPEP, MINK1, TMEM62, SH3RF1, AMDHD2, PTGES3L-AARSD1, WNT9A, RPS6KB2, GSTT1, AFMID, RAB21, LDLRAD4, CCDC86, UBE2L6, UTP23, MRPL3, ANTXR1, TMED4, ANKRD6, OTX2, LYRM2, TTLL7, NCAPH2, HPS3, TRIM4, GMNN, E2F4, PTTG2, ENSA, APMAP, OTUD6B, MBTPS1, KHDC4, BRCA1, ATP8B2, AP3S2, ALOX5AP, STX1A, ADCK2, RACGAP1, DMAC2L, RALBP1, TTLL11, KDM6A, MCOLN3, LTAP1, IP6K2, ANO10, DUS4L, HDAC3, MAPRE2, RESF1, PRLR, CLK2, RPP14, XRN2, RABGAP1L, THEM4, TK2, CLPX, OLA1, RLIG1, GFM2, TPD52L1, ADSS2, TMX2, ZNF177, FCHO2, GPR161, UPF3A, SMYD3, NOS2, TENM3, FAM193A, PAF1, COQ8B, NSMCE3, DNAJC30, NAA35, ATF2, TULP4, TENT4A, AVIL, RRP1, FAM161B, EIF2S3, KDELR2, HLA-DQB1, ARHGEF25, MDM2, IBTK, PPM1L, LDOC1, SCAF11, ZNF609, SCOC, GMPR2, OSBPL11, CD163, PNPT1, KIF16B, ABCC9, SNURF, TSR2, MRPS17, DHRS4, ACP2, TGFBRAP1, MTRF1, DDX19A, APBB1, EME1, CTU1, NAPA, TP53, TMEM170A, NOAZFP, RASSF1, TTI1, EED, ERC2, C1orf115, RAB39A, RHOC, SLC4A10, NDST1, CASP2, RAB1A, CCNG2, MNMIP1, HMGB1, PHACTR2, ZSWIM1, ASB7, CUEDC2, CMBL, ADAM8, SUGT1, BFAR, MED27, SDHC, ZNF223, RNASEL, CDK9, PSMC5, IDS, RAN, GSTK1, RNASEH1, GCNA, COX18, TMEM245, AHNAK, AGK, CKS2, MALL, GTF2F2, FBXO4, INTS8, RAD23B, ALG13, WDR25, ARL8B, URM1, IFI35, ADCY7, SPIN1, MYH10, COA8, RGS5, CCDC110, KLHL3, GRHPR, AGPAT2, CFAP418, MAP2K5, ADGRA3, SPG7, TUBA1C, MED13L, RGSL1, ZNF532, ASAP1, PHYHD1, CCDC125, PTPRF, CYB5B, MITF, TCAP, CPAP, AKR1A1, SLC5A3, PRR14, RHBDF2, ANKRD17, F2RL1, PPP2CA, TRPV1, MRPL38, VXN, VAMP1, ZNF620, KMT5B, NIT1, HES6, INPP5A, SGSM1, C1QTNF6, RMND1, STIMATE, ZC3H10, PRKG1, SHMT1, TECPR2, ADAT1, PARL, INO80, ZMYM3, ANAPC7, UGCG, COIL, LYG1, CSNK1E, PRELP, BAIAP2L1, VDAC1, GDAP1, PARP3, VMP1, FSCN1, STXBP2, SLC71A1, C2orf92, FAM13A, NAV2, PPP4R1, BBS4, MCM4, ARMH3, H2BC15, H2AC6, ARID2, ASH1L, TCN2, SFMBT1, NSD2, SUCLG2, PTTG1, TADA2A, HIGD1A, DIDO1, BCORL1, NUCLEOLIN, ZNF445, TCTA, SMC1A, SMARCA4, CTSH, ZNF318, TADA2B, LRRC47, PITHD1, RPL3, NOP56, IRF7, TAF4, USP9Y, ING5, LY6E, SNTA1, POFUT1, PATJ, NDUFA5, RNPEP, CYP24A1, ASB8, KLHDC4, UQCRQ, RBM38, CENPX, ZMYM6, MRFAP1, C7orf25, HEMK1, RALGAPA2, FRA10AC1, LMLN, ASXL2, MXRA7, DNAL4, HSD17B8, SERP1, BRCA2, CYTH2, GOLPH3L, SLC60A1, CCDC171, DSTYK, SPAG17, DCAF8, PPP6R3, LANCL2, CHEK2, SDHA, SH3BGRL2, CIRBP, SCO1, TSPYL1, MTAP, AFG3L2, AP1S2, DCP2, RNF34, MARK3, CHMP7, CNDP2, ZSCAN2, MOCS2, NFE2L1, RUFY3, NPTN, SRGAP2C, STX18, NUBPL, CRIP2, EEF1G, RAB5A, COG8, GDAP2, TMEM121B, ZBTB39, DBF4B, NEIL2, MSL3, DZIP1L, ADARB1, TECTA, WASF1, L3MBTL2, TSTD2, METAP1, CCDC32, CHP1, EEF1A1, DHRS11, POGLUT2, ARHGAP24, ALYREF, ZIC3, SYT9, APP, THOC1, ZNF621, COPS7A, GLDN, SENP3, ZNG1E, ADPRH, RASGEF1B, HNRNPU, SLC39A1, MED6, FCGR2B, ZNF709, COPA, COMMD2, SNX17, BTG3, MRFAP1L1, EHMT1, FARSB, DCSTAMP, GID4, UCP2, KYAT3, DDX39B, MAP1LC3B, CARD9, ZNF396, ATRX, ECH1, EDC3, MEX3B, UBLCP1, RABGEF1, ATP5MC3, CTAGE1, MSRB3, GLO1, KIAA1328, DCUN1D3, AGBL5, SLC2A9, TBL3, TSPAN33, JMJD4, HSD17B12, VPS33B, PPM1D, RBL2, SPOPL, APOL6, UIMC1, BTBD9, CC2D1B, SON, SYNGR2, MBNL2, RUVBL1, TIMM23, WIPF1, NFIB, RECQL4, ZNF714, JAKMIP3, WDR73, CIDEC, MPZL1, LSM11, ERMAP, TOR1A, WDR20, OGDH, HNRNPA0, SLC39A6, PRDM2, WDFY3
Column: Table_2.XLSX-DEGs_from_each_comparison-GSE61196_CvsBraak3
Caption: healthy brain samples, and 16,810 DEGs (79.76%) were reported in at least two comparisons (**Supplementary File S2**)  The DEGs from each comparison  Click here for additional data file

Genes (1635): TADA2A, MACROD1, AK8, CCDC71, H3C11, NAA40, MAN2A2, SYNRG, WHAMM, RACGAP1, CLK1, CPXM1, ZNF219, CCT5, PHF8, FGFBP3, F2, PRTFDC1, NDUFB8, SLCO3A1, KANSL1L, LIPC, HMGN1, CACNA2D3, CCDC25, TCEA2, MYO19, CCNQ, MICALL2, TK2, HRH4, C9orf50, TBC1D22A, ARMC12, COBLL1, TMEM263, LY6K, CLDND2, BBS4, ENY2, VRK1, CYP3A4, LEAP2, PRSS23, SGSM3, PABIR1, EIF3K, HMGN2, NDUFA10, JMJD4, MLKL, PRDM10, SVOPL, DHRS2, ESPNL, MIA, FKBP1A, DNAJB4, POPDC2, MBD3, PLEKHA3, DHX29, EEF2KMT, MRPL57, FIS1, HYKK, IFNLR1, MAFG, MYRFL, HECA, TTC17, MDM2, NMUR1, DCTN6, POLG, CDYL2, PPCDC, RFPL2, TSTD3P, LCORL, STRIP2, STING1, PTTG1, MTHFD1, NIPSNAP3A, MYO5B, HNRNPA1L2, IQCH, MEX3A, LGSN, MGMT, KIF6, MYCT1, FBN1, GFOD2, PMS2, ANP32B, EID1, AS3MT, PDZD11, CCNA2, MRPL30, SPA17, MCM8, AQR, TMEM141, CRYZL1, HERC6, TRMT44, RNF181, EFEMP2, NUCKS1, PPP1R3F, CAMLG, ABCG1, TMEM8B, SACK1H, ANKZF1, IDS, OXCT1, TRIOBP, RBMX, FAM43B, TBL2, AIG1, HGD, CHRNA5, C9orf153, TBCC, PDXK, PATZ1, ANKRD10, SFTPD, SRSF5, PURG, CCNL2, NHERF1, MAP2K2, ATF4, HERPUD1, TMEM88, VPS4B, NLRX1, PRRT3, MRPS16, JMJD7, NDUFA7, GFER, PKD1L2, PBLD, HNRNPA1, SIRT5, RSPH14, EP400, LURAP1, TSPEAR, CLDN3, SEC31A, PTRH2, OGFOD3, PIGB, DMKN, CHEK1, IZUMO4, CD79A, RECK, ATE1, RPL10, SLX9, CNBP, GTF2H5, MEAK7, SEL1L3, GPER1, NCS1, EDRF1, CEP57, ALDH4A1, HSPA8, HSD11B1L, LCN2, EGLN1, ATP5IF1, SLC39A14, THAP2, TIMM23, PPP1R1C, DET1, LGALS2, NME9, SARS2, TMEM14B, CLEC4G, AKIP1, CLBA1, ATP5ME, SERPINA3, NUTF2, VPS25, RPA3, SERPINC1, TIGD6, KLRK1, DSEL, FITM2, CCAR1, KATNBL1, PTPN13, PRH1, TGFB3, PDE4DIP, AMDHD2, SNAPC5, IPCEF1, KATNAL2, ZFYVE28, BTG3, SLC26A1, ZNF318, TMEM177, ABHD6, SELENBP1, MELTF, ERICH5, CDK2AP1, NTPCR, DLC1, LINGO1, NOTCH1, LARP1B, PTGES3, IGIP, SAYSD1, ZNF287, ALDH7A1, KIAA1328, PYCR2, BID, DHTKD1, PPM1K, HAUS5, GABPB2, NR2C1, LTB4R2, OGDHL, FAHD2A, MECR, KLHL25, RASD1, HINFP, CDKN2D, HSP90AA1, PHF14, TESK2, PPP2R1B, CALM3, RPL15, EWSR1, PDIA5, HMGCL, SMPDL3A, CLCC1, TMEM213, NTAQ1, SULT1A2, TRAF3, ERH, GPSM2, CFAP47, CRADD, TRPT1, RFLNB, ZKSCAN1, BANF2, FLACC1, PRKN, DNMT3B, RIBC1, HSD17B8, DAGLB, PSIP1, TRAM1L1, HSBP1, LGALS7, MRPL28, WDR35, LYPLAL1, BLOC1S1, SPECC1L, CARF, CRY2, CFAP184, ZNF33B, ZNF596, ANO8, ARSK, JMJD6, RMP64, CHCHD5, MINDY4, BACE2, CDT1, RABGEF1, TTLL6, ZNF157, FANK1, PRKRIP1, CHORDC1, BTC, NPM1, NHLRC3, MAGI2, SNED1, TBC1D8B, EPHX2, TMTC1, H3-5, PRR7, EPHA8, IER5, TMEM234, SFTPA1, DBH, SEC24A, IGF1, TUBA8, VPS26B, NTRK1, DCP2, SKIL, ACOT2, C2orf68, KRT8, LAMB4, ZNF597, ERICH6B, AFG1L, TMOD2, ZNF766, SPCS3, WDR37, ACBD4, FLNA, WDR5B, TMEM128, CLEC5A, BOLA1, SIRT3, KPNA2, TRO, ZNF683, MROH8, MCM5, WDHD1, CZIB, NIT2, S100A4, OBSL1, TIGD2, ATP11C, CYP11A1, UFSP2, MYL5, ADAMTS12, SLC9A7, C1orf56, FMO4, BORCS8, SPART, MALT1, TCF15, TRPM3, TPP1, KIF1B, ACY1, H3C3, ZSCAN29, SRI, CCDC85C, HDDC3, HINT2, H1-6, ZBED4, GPX8, MLLT6, TMEM39A, ILRUN, PSTK, TNFRSF10B, RAB31, POLE4, DOC2A, ZCWPW1, USP31, RBM15, RPS4Y2, WDR93, HSPH1, KLHDC9, RCC2, WDR55, BAIAP2, ELN, FBXO34, CLNS1A, GNB1L, CGREF1, GPR161, ATP1B3, ROBO2, USP48, ABHD14B, SMIM19, RGPD1, WDR70, SLC9A8, ZNF17, IMMP1L, CHMP4A, MYH10, CDC25A, ZNF839, MED13L, FOXO1, KCNAB2, MCCC1, FABP4, GDAP1, DNAJA1, EIPR1, CCDC117, TTC3, RASSF1, SMIM10L2B, UBE2T, LURAP1L, ARC, PGAP3, MED1, NACC2, SLC25A36, GLS, NMRAL1, NOL9, IL27RA, HELQ, CAPN15, CCNJL, GCFC2, ZNF74, MORN2, SELENOI, HNRNPR, BUB3, QSER1, RMI2, C8orf76, DPH6, PLAA, ZBTB21, RABAC1, XBP1, PSMB1, PANK2, WDFY3, DPP9, DHX58, PAN2, DUS4L, THBS3, ETFB, KMT5B, PNP, CT45A5, ANKRD29, POU5F1B, SNX6, SLC6A16, CKB, SPRYD7, ULK2, HESX1, FPGS, JADE1, INTS8, CABCOCO1, SERPINH1, IMPACT, COX8A, RPS4Y1, NFE2, ANXA9, MIS12, CCDC81, TSC22D2, QDPR, CNIH3, SAP30L, NKRF, SGMS1, BEX3, SRBD1, SCYL1, NKX3-1, NFIL3, CEP350, ALOX5AP, C21orf58, BTG4, NENF, RSL1D1, GLT8D2, IFT122, PRP4K, FLT1, INPP5K, TECPR2, STEAP1, SMIM30, PEX19, LRRK2, FOXP4, UBC, ETNPPL, SPON1, CELSR1, TCEAL2, MPI, ZMIZ2, UTP23, HYPK, DDX3X, GNL3, COX19, HOGA1, WWOX, RAB24, PDE6B, MGAT5, UGT1A6, PRKAG2, FAM227B, RBBP4, OTULINL, BRWD1, ANKRD16, ABHD11, FAM120AOS, ZNF561, MYCBPAP, PKNOX1, UBE2N, MAPDA, GDAP2, GNG7, ZNF706, SENP6, ECM2, ZNF552, NUDT9, YAE1, ERCC2, CGAS, NADSYN1, NIPSNAP1, MOSMO, FNDC3B, HEMK1, CSTB, TAF4, TAFA2, FCGR2A, MRPS25, TIPIN, IFRD1, LINGO2, SYTL1, ANKRD7, ZMYM5, IKBIP, COL9A1, P4HB, MSRA, SMNDC1, BORCS5, TTC16, KLHL2, DNAH2, TPBG, LDHD, CEP290, ZBTB35, NAA30, CCDC170, ANGPTL7, GDF11, KBTBD8, ROCK1, BMI1, CDNF, FKBP14, FAM89B, ARK2N, CLIC3, SAC3D1, ANTXR2, ZRSR2, CTSG, SLC23A2, ADAMTS6, ANKHD1-EIF4EBP3, CCDC186, PIGQ, NCBP3, TXN, ZNF138, RANBP2, DNA2, CCL27, NDUFAF3, RPP40, ABL1, HECTD2, PLB1, ZNF547, GSTT1, FZD9, PRR22, DNAJC17, DCAKD, LYRM9, FBXO15, MTRES1, DDX39B, DMAC1, RND1, S100A13, GCC2, NEURL2, C22orf23, COX20, ZFR, VXN, ITGAV, RRP1B, MSR1, HERC4, COX16, GOLM2, DEF8, FCHO2, SARDH, ZBTB47, SLC38A10, SLC22A8, ANP32A, SNX8, ORAI3, TKFC, BBS5, ADAM32, CCDC78, SSPN, FOLR2, BRD9, ENDOU, ADI1, SLC60A1, RBBP8, ZNF135, CFAP46, PTPRJ, CLDN12, RABL6, NUDT16, TIMM17B, FHIP2A, ACTR8, TMSB4Y, UTS2B, SCYL2, RBM43, NUP58, UHRF2, CLCNKA, PTTG2, AQP6, ZNF664, ZNF226, MINDY3, VMAC, VIPAS39, RDM1, RGPD5, PLEC, FSBP, ATP6V1C1, GPATCH2, RAB11FIP5, GGCX, SULT1C4, ARPIN, MRPL2, BTN2A1, CDHR3, ZNF160, ZNF610, COL6A2, IDNK, DCPH1, CORIN, AP5S1, TTC19, ITPA, LCA5L, METAP2, TSGA10, EFNA1, USP9Y, GPSM1, SS18L1, CCDC57, CDR2L, FRMPD3, ASB7, KDM8, SPECC1, GSTM5, RORA, APOM, CCDC110, TOR1AIP2, ST3GAL3, CES2, ADARB1, DDI2, WASF1, CYB5D2, TIGD1, ZC3H11A, MCTP1, ZNF20, EDEM3, SIK2, PELO, AGBL5, CIRBP, PWP1, RSAD2, TMA7, DBF4, SHISA5, KIF16B, SEC24D, SAMD1, MKNK2, RAMP2, STRADA, BTBD6, RMDN1, PFDN1, ESRRA, ACVR1C, BRCA2, B3GNT5, MRO, NUDT13, PTGR3, CLN8, CASP10, ANKRD45, GINS4, THEM4, WNK3, KLHDC4, SLC16A11, EEF1AKMT2, RELL2, NIPSNAP3B, SAMTOR, EXOC7, NLE1, TEX30, CHAF1B, ADHFE1, PROSER1, ZNF197, IFT81, TRAP1, LCN12, EPDR1, EIF2AK3, HSP90B1, ADH5, TAF9B, ERCC1, BEND5, POLR3C, STXBP5, CLK4, SRA1, ZNF33A, BACC1, BAMBI, QTRT1, VAPA, CARD6, DNAJA4, ENTREP3, CCNI, MAGEH1, PDCD6IP, DNAH1, ZBTB11, MAEL, ZRANB1, SPR, RAPGEF2, FUS, SANBR, SDCCAG8, MAP10, ANAPC15, RNF141, DESI2, APRT, RUNX2, C8orf34, IFT88, CHLSN, ZNF202, LARP6, NUDT21, FGFR1OP2, IL25, DDX60, DDX39A, MRPL20, CUX2, LONRF3, MTR, TRAPPC2L, UBD, SERHL2, ZWINT, KLKB1, DDX52, CTBS, DTD1, COMMD4, SLCO1A2, DIPK1B, FAM162A, SKA2, POU5F1, EXOSC6, SPTB, LSM11, KIAA1210, SULT1C2, PURB, ZNF326, DZANK1, ALDH1L1, SNTG2, MAPKBP1, STK24, CETN2, FOXRED2, AMD1, FARSB, ALDH3B1, PLXNA1, ARMC8, NIT1, PPM1A, PPHLN1, STK38L, NPRL2, AP1S2, CPZ, PEX11G, EIF1AY, NTF4, ZMYM6, YPEL1, UBE2V1, TADA2B, RFESD, LRRC8B, ATF7, MPDZ, PYCR1, HFE, FXR1, PRDM16, UBXN10, SELENOS, RAD51C, CD2BP2, RANBP17, BZW2, MPP3, KPTN, AGBL4, SLC39A11, TNFAIP8, REX1BD, VSTM4, PTGES, PGM3, NUP54, DNAH5, MAP3K9, TTC13, NRTN, CUZD1, H4C13, GON4L, ARSG, DMRT1, PRND, PPP1R15A, KLHL27, NSFL1C, EMC3, ARHGAP9, VGLL3, RIMKLA, GLOD4, IKBKB, COX6C, PCYOX1L, SRSF10, TMEM256, EFHD2, MDM4, LRRC18, LSMEM1, MDP1, TLCD5, PPP2R2D, ANKAR, FCHSD2, C6orf58, RAD21, MVB12B, KIF13A, ECT2L, PAPOLA, SNRPD3, H1-10, ING1, ZBTB44, BAG3, STARD7, C9orf40, RPAIN, NBDY, TAF15, CBX5, FZD1, HSPA5, DCAF8, SCRN2, YEATS4, ADCY9, RAB14, ZNF546, CCDC171, ABCC5, MERTK, SMG1, SARNP, PDE7A, SLC5A3, LIAT1, FAM161A, ITGA3, CBR3, FAM91A1, KIF9, G3BP2, TSPYL1, LARGE1, SIRT7, AAMDC, MLLT3, TRIM45, ACTR1A, SAXO4, RTL8A, SYMPK, CDH3, TMED5, CCDC43, ZNRD2, KHDC4, ZNF398, METTL5, GGT1, CD209, ZBTB1, ATP11A, RPS6KA3, CMTR2, WASHC3, DDX42, TMEM185B, C1orf50, ZNF665, SAP18, CDC23, SLC14A2, TAOK3, FBXO30, DNAJC22, KCNJ5, DNAJB1, IL11, NDUFA2, VDR, EDA, DNAJB6, DIS3L2, ZMYND12, ACAD10, RBP1, LANCL1, GPX4, NUDT2, UBE2Q1, OARD1, MORC3, SEM1, LDLRAD1, OXR1, TNFRSF10D, RFTN1, SEPTIN5, ENTPD5, VPS33A, ABCB9, ADGRV1, DHODH, TPPP2, MFAP3, SIRT4, FYB2, SLFN13, MYCBP, YY1, TMEM17, ELAC1, RAD51B, ANKRD35, CCND1, IFT140, STX1A, UPF1, CHST12, CD99, MMAA, ZNF106, CDK6, BCL2A1, PPM1L, SLC2A4RG, MRPS18B, SPATA19, GAN, RBM12, VWA3B, TTLL1, MINDY1, SNX21, NUCLEOLIN, ALKBH3, IL17RB, TRAM1, TMEM81, PCDH7, SRARP, CFL2, CNNM4, SIX4, C6orf52, F12, KALRN, SUGT1, ARHGEF10, GOLT1B, CHMP2A, TRAPPC6A, HAUS6, TIPE3, PLEKHG5, ADO, TARS1, SDF2, RNF31, ITGB8, LPL, CNKSR3, KCNK12, BMERB1, GXYLT1, USPL1, TSPAN12, RBM3, TPK1, ST6GALNAC2, KRT5, LPCAT2, TRPM4, LYRM2, COQ4, NDUFB10, ITSN2, PDXDC1, RLIG1, ITFG2, IQCK, MANF, SLC66A3, ZBTB46, NCAPD3, C5, RHBDD1, PTPRA, ZSCAN4, EXD3, PPCS, TICAM1, TMEM184B, SOWAHC, HSPB7, FUT1, FREM1, EMD, SNAPIN, ATOX1, ZIC3, HSPA1A, PLTP, SEC14L2, WASHC2A, AP5M1, LYSMD3, DPP6, KLHL8, KIAA1549, PPM1D, ARL6IP4, F13A1, TTLL7, LYG1, ERVMER34-1, ST3GAL1, GALC, SPAG16, GPRC5C, TBC1D16, CFAP91, CACYBP, RBPJ, DEPDC1B, POLR3GL, PSME1, ARMC5, RAB4B, NPM2, SERPINB13, CYP2E1, ACOT1, KANK1, CYP3A7, RGPD2, PDLIM4, JUN, NPEPPS, PLIN1, ASL, CPLANE2, ZNF655, TREX2, CDH26, NLRP12, SLC36A4, MED23, LRRC74B, TRABD2B, UBTD2, PCBD2, AHCTF1, PSMB10, KMT2D, PDZRN3, SAPCD1, SLC29A4, DNMT3A, SLC49A3, CPEB4, H4C4, ERLIN2, KCNH5, ZFAND2A, NSD2, DRC4, RPL28, DDT, SLMAP, ACADSB, DDX17, EIF4E2, TNFRSF19, PTPN22, CYP4V2, MKKS, ZSCAN20, AZIN1, KIN, SYNCRIP, ARMCX5, TCIM, SLC23A3, INF2, TATDN1, ACCS, POP4, TECTA, COX7B2, SCAND1, SBNO1, PEMT, NECAB3, GSTA4, ALS2, SREK1, TUBGCP5, PPP4R3A, CYP19A1, GPHRB, DDHD2, MRTO4, PEX11B, BICD1, ZBTB3, FRK, FBLN1, ATP6V0A4, IKZF2, H4C3, TMEM237, SDHAF4, KLHL26, BCKDHB, BEND7, ST3GAL5, C11orf65, GPR180, EYA4, AFTPH, CFAP74, SLC22A15, DNAJC8, CAMSAP2, LIAS, DNAJC30, FANCC, SIGLEC1, HSPA6, DMAC2L, PTPN1, ATP9B, WDR41, CGRRF1, EEF1AKMT1, SLAIN2, TCEANC2, PLOD2, CDK19, SLC12A7, SLC34A2, ADAT2, DCAF10, TRIM13, ZNF554, AIF1, FBXO33, SPAG8, RGS4, MAGIX, GNE, PPARA, PTPRS, G2E3, LAS1L, LGALS7B, PLOD1, RAB22A, ENPP4, DDX10, GFUS, PKNOX2, PLD1, BBS1, MRPS28, AP1AR, DHRS11, FAM241B, CCDC24, LHPP, SMARCA5, FBLN5, EFCAB6, BIRC5, HDC, BLTP3A, ZSWIM9, LRRC46, AMT, WNT11, ZNF518B, OPA1, SNAI1, TRAF6, DONSON, ATG4B, RARS2, AKR1C1, SEC62, GGACT, ZNF789, MSL3, MRPL15, SGMS2, SLX1A, PKN3, C1orf53, H3-3B, CCDC93, LPIN1, ERMARD, UIMC1, DDX28, ATP5MC2, ANKRD13D, DAP3, IHO1, LMAN1, FKBP11, TULP4, SWSAP1, ITPKA, H2AZ1, BCAP29, SETMAR, CSTF3, QKI, COPG2, ZNF334, CLMN, C17orf58, CPLANE1, GATC, NECTIN3, SELENOK, ANXA4, CHMP6, COPS7A, JADE2, TRIM73, PLAAT3, TM7SF2, FAM47E, TMEM37, NTAN1, VPS53, ZNF136, HSPA4L, HPRT1, TNNC1, SIAH3, CENPH, KIF26A, HACD2, CCT4, SCGB3A1, RBKS, TBCB, CEP76, SPATA33, DVL1, ZNF358, LSM3, SHISA3, PIGT, AGFG2, HSD17B6, ZDHHC24, KIF1C, TPM3, WARS2, KIF22, IGF2BP3, DERL1, GSTO2, FBXO36, FUOM, RAB3IP, CHCHD10, ELP2, PM20D2, CFAP70, BAZ2B, CAMK2B, CDCA5, CPA1, HNRNPD, L3MBTL1, ASPHD2, TFB1M, UCP2, SPATA4, ING2, G0S2, CCT6B, PIM3, SNRK, CNGA3, PACC1, RGP1, MPRIP, NRG1, SLC31A2, PYCR3, IL17RA, STRN, SNRNP48, BEST3, SRSF4, MROH7, PAQR3, PHYHD1, DYDC1, DCAF16, ITPRID2, ATP6V1E2, MARF1, TNFSF13, NUCB2, TMEM143, NUP160, PIGG, MEX3B, PDZK1IP1, CASK, DNAJC27, CGGBP1, SPOPL, MYO5C, GADD45A, PTGER1, B9D1, SORT1, MAGED4B, ORC3, LRTOMT, NSD3, MRPL40, GSTZ1, CRISPLD1, TATDN3, BEGAIN, EML2, TSR1, MORC2, TRAPPC4, GLIS1, NFYA, YME1L1, CD59, XPO7, ADAM8, ATP5F1D, PRPF38A, COG8, NAA38, ZNF777, NXNL2, PRORP, GPRASP2, ELMOD2, ASTN2, FGGY, LAT2, PDS5A, PYROXD1, KIAA0408, AXDND1, ZFX, ST6GAL1, TSLP, ASH2L, ASRGL1, CREB3L2, SPIN3, GPKOW, HDAC9, CAVIN3, RNASE2, TSEN54, FAM229B, WAC, ARL8B, TENT4B, GSAP, ZNF26, KIF2A, KCNE4, CA5B, BAZ1A, CXorf38, TAF5, NAP1L3, TMEM170A, CD302, CFAP68, NIPAL3, DCBLD2, GNRHR, MYOG, METAP1D, SFXN2, MIX23, KLHL7, TTC12, TMEM181, ASMTL, C1QBP, TOR1AIP1, SNRPF, PLA2G10, PRPF38B, HDAC8, PGBD2, AIFM2, UBXN2B, SNCA, DHRS12, RPL10A, IFT43, UQCC5, IL2RA, TBCA, DECR1, CENPI, NEDD8, ZNF614, DIDO1, SLCO4A1, ECHDC3, FA2H, VAV3, ZFYVE26, SGK3, ZMPSTE24, CLDN5, PEX7, TTC23L, DDA1, CCDC191, RGS22, H4C2, FNDC4, NT5DC1, PYROXD2, H3C2, RWDD2B, COPZ2, DZIP1L, SYS1, PRICKLE4, EXOSC2, FBXW5, C16orf86, WAPL, KLC4, S100B, ANGEL2, RNF215, ABRAXAS1, EVC2, SLC9B1, TPM1, RNF6, PRR13, TAL1, USP40, IFT38, DZIP3, CAPN2, CXCL3, RAB9A, TIMM8A, GARNL3, GLB1L, MAPK10, EIF4E, TRIM29, PABIR3, ZNF343, TRMT5, CERK, KCNJ13, KDM4D, PDHA1, DNALI1, FASTKD5, TMEM18, MPPE1, PIH1D2, BIRC2, CKS2, H3-7, IMMP2L, RYBP, TAC1, PPP1R36, ZNF572, HACL1, TIMM8B, SLC35C1, SERPINE1
Column: Table_2.XLSX-DEGs_from_each_comparison-GSE61196_CvsBraak6
Caption: healthy brain samples, and 16,810 DEGs (79.76%) were reported in at least two comparisons (**Supplementary File S2**)  The DEGs from each comparison  Click here for additional data file

Genes (7): SLCO1C1, PTN, PTTG1IP, ITGBL1, ASIC2, CNNM1, GMPR
Column: Table_2.XLSX-DEGs_from_each_comparison-GSE1297_CvsSev
Caption: healthy brain samples, and 16,810 DEGs (79.76%) were reported in at least two comparisons (**Supplementary File S2**)  The DEGs from each comparison  Click here for additional data file

Paper: PMC7083177 (part 2 of 5)
